Gene lists read by software from the paper's tables and supplementary files (Rummagene). Names were converted to human gene symbols, whatever the organism studied; row order is not kept.

Genes (7): ADNP, DPPA4, FOXA2, GAPDH, HOXD10, MBD1, POLR3K
Column: pone.0022197.s008.xls-Table_S7-Primer_list_for_validating_microarray_data_by_qRT-PCR
Caption: Hox10, Foxa2, MBD1, and PolR3K to validate the microarray result by qRT-PCR (Fig. 2). **Table S7**  Primer list for validating microarray data by qRT-PCR. (XLS)  Click here for additional data file

Paper: PMC3143123
